Gene lists read by software from the paper's tables and supplementary files (Rummagene). Names were converted to human gene symbols, whatever the organism studied; row order is not kept.

Genes (14): IFNA1, IFNA10, IFNA14, IFNA16, IFNA17, IFNA2, IFNA21, IFNA4, IFNA7, IFNA8, IFNB1, IFNL1, IFNW1, ISG20L2
Column: v1.xml-Table_II-GeneSymbol

Paper: PMC3074534
